Paper: PMC9837970
Gene lists read by software from the paper's tables and supplementary files (Rummagene). Names were converted to human gene symbols, whatever the organism studied; row order is not kept.

Column: 12974_2023_Article_2691.nxml--Antibody_target
Caption: Pont de Claix, France. The antibodies used for this analysis are listed in Table **2**  List of the antibodies used for flow cytometry (FC) and immunohistochemistry (IHC) analysesCCR4CCR6CD127CD19CD25CD4CD45CD8IL-23RKeratin 5Keratin 14CD31CD62LAnti-rabbit IgGAnti-rat IgG
Genes (9): PTPRC, SELL, CD8A, CD4, CD19, CCR6, CCR4, IL7R, PECAM1
